Paper: PMC12904048
Source: Rummagene, which extracts columns of genes from supplementary tables. Genes are given as human symbols even where the study used another organism, and not in the table's order.

Column: ADVS-13-e11169-s002.docx-3-Gene_Name
Genes (8): CYP1A2, CCL2, CYP3A4, TNF, CYP2E1, GAPDH, CCL4, UGT1A1
